Gene lists read by software from the paper's tables and supplementary files (Rummagene). Names were converted to human gene symbols, whatever the organism studied; row order is not kept.

Genes (317): A1CF, ABCA5, ABCB5, ABCC6, ABLIM2, ACAN, ACIN1, ACOXL, ACSL5, ACSS2, ADAMTS12, ADAMTS2, AFMID, AKNAD1, ALDH18A1, ALDH3A1, ALS2CL, ANK3, ANKRD11, ANKRD29, ANKS3, AP1S2, AP3B2, APBB3, APOC2, AQP7, ARHGAP6, ARHGEF16, ARHGEF25, ARHGEF9, ASGR1, ATG16L2, ATP2B4, B4GALT2, BAZ2A, BCAM, BCAS3, BEAN1, BICD1, BICD2, BICDL2, BMAL2, CALD1, CC2D2A, CCL14, CCL24, CCNDBP1, CCSER2, CD160, CD44, CDC14B, CDH23, CDK10, CDKL1, CELF2, CGREF1, CHEK1, CHID1, CLASP2, CLDN11, CLDN7, CLSPN, CNGB1, CNTN4, COBL, COL12A1, COL16A1, COL18A1, COL4A6, COL6A3, COQ10A, CORIN, CRB3, CSAD, CXCL12, CYP2B6, CYP4F12, DBNDD1, DBNDD2, DCTN2, DDIAS, DENND3, DGKA, DIAPH1, DIXDC1, DMPK, DNAH2, DNASE1L3, DOK4, DRC9, DTNA, DUSP15, DYNC1I2, DYSF, E2F5, ECHDC2, ECT2, ELF5, EPB41, EPB41L2, EPB41L3, ERGIC1, ERLN, ERN2, FAM131A, FBLN2, FBXO4, FGD3, FLNA, FLNB, FMNL3, FOXK1, FYN, GALK2, GFER, GJB3, GK, GLS2, GNE, GPS1, GTF2IRD1, HMOX2, HNF4A, HP1BP3, ICAM3, IDUA, IGSF3, IL11RA, IL18BP, IL1R2, IMPDH1, ING2, IRF3, ISLR, KALRN, KCNH2, KCNK9, KCNMA1, KIAA0513, KIAA1217, KIF16B, KIF21B, KLHL7, KLK10, KRAS, LARP6, LCK, LDB1, LEF1, LMO7, LPAR5, LRRC27, LRRFIP2, LRRN2, MAB21L4, MADCAM1, MAP3K12, MAP3K20, MBNL1, MBNL2, MCFD2, MCMDC2, MCRIP1, MEF2C, MEGF6, MEIS3, MELK, MIGA2, MIPOL1, MLLT3, MLST8, MOBP, MPPED2, MSR1, MTERF2, MYH11, MYO6, MYPN, NCAM1, NCK1, NCOA7, NDUFC1, NEK8, NEU4, NFASC, NFATC4, NFIX, NHERF4, NNMT, NPHP1, NR1H3, NRG4, NT5C3A, NTM, NTMT1, OBSCN, OSBPL1A, OSBPL5, PAPSS2, PAQR5, PARPBP, PCGF2, PCSK5, PDGFA, PGCKA1, PHF3, PHLPP2, PKIB, PLA2G6, PLCD1, PLS1, PLXNB1, PODNL1, PPFIBP1, PPP1R1A, PPP3CB, PRR5, PSMG4, RAB11FIP3, RABEPK, RASGRP3, RCOR3, RIMBP2, RPL18A, RPL28, RPL32, RPL37A, RPL39L, RPS2, RPS24, RTN4, RUBCN, S100A2, S100A4, SAA2, SATB2, SCAMP5, SCML4, SDR39U1, SEC31A, SERPINA1, SESN1, SH3BP4, SHF, SHROOM4, SINHCAF, SLC13A3, SLC17A4, SLC19A1, SLC26A6, SLC29A1, SLC39A14, SLC44A3, SLC9B2, SORBS1, SORBS2, SPACA9, SPOP, SRI, SRSF6, ST3GAL1, STRA6, STX1A, STX2, STXBP5, SUCO, SULT1A2, SULT1A3, SULT2B1, SVIL, SYT7, TACR2, TAFA5, TBC1D1, TBC1D15, TCF12, TCF7, TCIRG1, TET2, THAP4, TLE2, TMEM108, TMEM130, TMEM151B, TMEM175, TMEM8B, TMPRSS13, TNC, TNFRSF10C, TNFRSF13B, TNFRSF25, TNIP1, TOP3B, TPD52, TRABD, TRAPPC9, TRIM29, TRPM2, TRPM6, TRPV3, TSPAN8, TSPEAR, TTC7B, TTLL12, UBE2D3, UGP2, UGT1A6, ULK1, VCL, VILL, VPS9D1, VWA5A, WDR93, WSB2, ZNF446, ZNF493, ZNF875
Column: Table_5.XLSX-Sheet1-Gene_name
Caption: differentially expressed between normal and tumor tissues (difference >0.2, FDR <0.01, Figure 1B and **Supplementary Table 5**)  Click here for additional data file

Genes (2294): A1CF, A2M, ABCA10, ABCA5, ABCA8, ABCB1, ABCC1, ABCC8, ABCD3, ABCG2, ABHD3, ABI3BP, ACAA2, ACACB, ACADM, ACADS, ACAN, ACAT1, ACD, ACHE, ACKR1, ACKR2, ACOX1, ACSF2, ACSL6, ACSM3, ACTG2, ACTL10, ACTR3B, ACVRL1, ADA2, ADAM12, ADAM33, ADAM8, ADAMDEC1, ADAMTS1, ADAMTS12, ADAMTS2, ADAMTSL1, ADAMTSL3, ADAMTSL4, ADCY3, ADCY5, ADCY9, ADGRG1, ADGRG7, ADGRL2, ADGRV1, ADH1B, ADH6, ADHFE1, ADISSP, ADORA3, ADRA2A, ADRA2C, ADRM1, ADTRP, AEN, AGAP3, AGR3, AGRN, AGT, AGTR1, AGTRAP, AHCY, AHCYL2, AHNAK, AIF1, AJUBA, AKAP12, AKAP19, AKAP7, AKAP9, AKR1B10, AKR1C2, AKR1C3, ALDH1A1, ALDH4A1, ALG3, ALKAL1, ALKBH2, ALPI, AMH, AMN, AMOTL1, AMPD1, AMPD2, ANGPTL1, ANGPTL7, ANK2, ANK3, ANKRD12, ANKRD13B, ANKRD33B, ANKS1B, ANKS6, ANKZF1, ANLN, ANO10, ANO5, ANO9, ANOS1, ANPEP, ANTXR2, ANXA3, AOC1, AOC3, AP1S3, APBB1, APC, APCDD1, APLN, APOBEC3A, APOBEC3B, APOBR, APOD, APPL2, AQP1, AQP7, AQP8, AQP9, AREG, ARFGAP1, ARHGAP33, ARHGAP44, ARHGEF19, ARHGEF25, ARHGEF37, ARID3A, ARL14, ARL4D, ARMCX1, ARRDC4, ASAP3, ASB2, ASB5, ASB9, ASCL2, ASF1B, ASGR1, ASIC1, ASNS, ASPA, ASPG, ASPHD1, ATAD2, ATAD3A, ATAD3B, ATCAY, ATG9B, ATIC, ATL1, ATOH1, ATOSA, ATP11A, ATP13A4, ATP1A2, ATP1B2, ATP2A3, ATP2B4, ATP6V0D2, ATP6V1C2, ATP6V1F, ATP8A1, ATP8B1, ATRNL1, AUNIP, AURKA, AURKB, AXDND1, AXIN2, AZGP1, B3GALT1, B3GALT4, B3GALT5, B3GNT6, B3GNT7, B3GNT8, B4GALNT2, B4GALNT4, B9D1, BACE2, BAMBI, BANK1, BARX2, BBLN, BCAR3, BCAS1, BCHE, BCL2, BCL2L12, BCL2L15, BDH2, BDKRB1, BEND5, BEST2, BEST4, BEX1, BEX4, BGN, BHLHE40, BHLHE41, BID, BIN2, BIRC3, BIRC5, BMAL2, BMERB1, BMP2, BMP3, BMP4, BMP5, BMP6, BMP7, BMX, BOC, BOP1, BRAT1, BRINP3, BST1, BTK, BTNL3, BTNL8, BUB1, BUB1B, BYSL, C11orf86, C14orf132, C16orf89, C19orf33, C1QA, C1QTNF12, C1QTNF7, C1orf115, C1orf210, C2, C2CD4A, C2CD4B, C2orf72, C3orf70, C4BPB, C6orf15, C7, C8G, C8orf88, CA1, CA12, CA2, CA4, CA7, CA9, CACNB2, CAD, CADM1, CADM3, CADPS, CALB2, CALCOCO2, CALD1, CAMK2N1, CAMK4, CAP2, CAPN12, CAPN13, CAPN2, CAPN5, CAPN9, CARD14, CARS2, CASD1, CASP5, CASP7, CASQ2, CAV1, CAVIN2, CBFB, CBX2, CBX4, CBX7, CBX8, CCBE1, CCDC152, CCDC68, CCDC69, CCDC78, CCDC80, CCDC85B, CCDC86, CCL13, CCL19, CCL20, CCL21, CCL24, CCL28, CCL5, CCL8, CCN4, CCN5, CCNB1, CCNB1IP1, CCNB2, CCND1, CCNE1, CCNF, CCNJL, CCNO, CCNP, CCNYL1, CCR2, CCT2, CCT3, CCT6A, CD163L1, CD209, CD22, CD24, CD27, CD276, CD36, CD44, CD48, CD52, CD79A, CD79B, CD96, CDA, CDC14A, CDC20, CDC25B, CDC45, CDC6, CDCA3, CDCA4, CDCA5, CDCA7, CDCA8, CDH11, CDH19, CDH3, CDHR2, CDHR5, CDIP1, CDK1, CDK4, CDK5RAP1, CDKL1, CDKN1A, CDKN2A, CDKN2B, CDKN3, CDR2L, CDT1, CEACAM1, CEACAM7, CEBPB, CEL, CELSR1, CELSR3, CEMIP, CENPA, CENPF, CENPH, CENPI, CENPN, CENPW, CEP55, CEP72, CES1, CES2, CES3, CFAP157, CFAP263, CFAP92, CFB, CFD, CFH, CFL2, CFP, CGN, CGREF1, CHAC1, CHAD, CHCHD6, CHEK1, CHGA, CHGB, CHI3L1, CHL1, CHODL, CHP1, CHP2, CHPF, CHRDL1, CHRM2, CHRNA3, CHST5, CHTF18, CIBAR1, CIDEC, CILP, CIMIP2C, CIPC, CITED2, CKAP2, CKB, CKMT1A, CKMT1B, CKMT2, CKS1B, CKS2, CLBA1, CLCA1, CLCA4, CLCN2, CLDN1, CLDN11, CLDN16, CLDN2, CLDN23, CLDN5, CLDN8, CLEC10A, CLEC3B, CLIC2, CLIC3, CLIC5, CLIP3, CLIP4, CLMN, CLMP, CLPB, CLU, CMA1, CMBL, CMSS1, CMTM7, CMTM8, CNIH3, CNN1, CNN2, CNNM4, CNR1, CNRIP1, CNTFR, CNTN1, CNTN3, CNTN4, COL10A1, COL11A1, COL12A1, COL14A1, COL17A1, COL1A1, COL1A2, COL27A1, COL28A1, COL3A1, COL4A1, COL4A5, COL5A1, COL5A2, COL7A1, COL8A1, COL9A3, COLEC12, COMP, COMT, COX7A1, COXFA4L2, COXFA4L3, CP, CPA3, CPEB2, CPED1, CPM, CPNE1, CPNE5, CPNE7, CPNE8, CPQ, CPSF1, CPT1A, CPT2, CPXM1, CPXM2, CR2, CRABP1, CRACD, CREB3L3, CRIPTO, CROT, CRYAB, CRYBA2, CSE1L, CSF3, CSNK1E, CSRP1, CST1, CST2, CTHRC1, CTPS1, CTSF, CTSG, CTSH, CTSS, CTSV, CTSW, CTU1, CTU2, CWH43, CXCL1, CXCL10, CXCL11, CXCL12, CXCL13, CXCL2, CXCL3, CXCL5, CXCL8, CXCL9, CYBRD1, CYP1B1, CYP27B1, CYP2C18, CYP2S1, CYP2W1, CYP3A4, CYP4B1, CYP4F12, CYP4F3, CYP4X1, CYS1, DAAM2, DACT3, DAO, DBNDD1, DCAF13, DCLK1, DCN, DCUN1D5, DDIAS, DDIT4, DDR2, DDT, DDX11, DDX21, DDX31, DDX39A, DDX56, DDX60, DEFA5, DEFA6, DEFB1, DENND2A, DERL3, DES, DGAT2, DHCR7, DHRS2, DHRS7C, DHRS9, DHX34, DIAPH3, DISP2, DIXDC1, DKC1, DKK4, DMD, DMKN, DNAAF5, DNAI4, DNAJB4, DNAJB5, DNASE1L3, DNMT1, DNTTIP1, DOCK6, DOK7, DPCD, DPEP1, DPF3, DPH2, DPH7, DPP10, DPP6, DPP7, DPT, DPYD, DPYSL5, DSC2, DSCC1, DSG3, DST, DTD1, DTL, DTNA, DTYMK, DUOXA2, DUS3L, DUSP1, DUSP2, DUSP4, E2F1, E2F5, EAF2, EBPL, ECE2, ECI2, ECRG4, ECT2, EDAR, EDIL3, EDN2, EDN3, EDNRA, EEF1A2, EFEMP1, EFHC2, EFNA3, EGFL6, EHHADH, EIF3B, EIF4E3, EIF4EBP1, EME1, EME2, EML1, EMP1, ENC1, ENDOD1, ENGASE, ENHO, ENOPH1, ENPP1, ENPP2, ENPP3, ENTPD3, ENTPD5, ENTPD8, ENTR1, ENTREP1, ENTREP2, EPAS1, EPB41L3, EPB41L4A, EPB41L4B, EPHA1, EPHA10, EPHA4, EPHA7, EPHB3, EPHB4, EPHX2, EPHX4, EPM2A, EREG, ERFE, ERLN, ERP27, ERVMER34-1, ESM1, ESPL1, ESR1, ETFDH, ETHE1, ETV4, ETV7, EVA1A, EVI2A, EVI2B, EVPL, EVX1, EXO1, EXOSC2, EXOSC4, EXOSC5, EXOSC7, EYA2, EZH2, F12, F13A1, F2R, F2RL1, FABP1, FABP2, FABP4, FABP6, FADS2, FAM107A, FAM107B, FAM110B, FAM151A, FAM161B, FAM162A, FAM163B, FAM174C, FAM177B, FAM222A, FAM227A, FAM241B, FAM3B, FAM3D, FAM47E-STBD1, FAM89A, FANCA, FANCI, FAP, FAS, FASN, FASTKD4, FAXDC2, FBL, FBLIM1, FBLN1, FBLN2, FBXL22, FBXL6, FBXO27, FBXO32, FBXO41, FCER1A, FCER2, FCGR3A, FCHO1, FCMR, FCRL3, FCRL5, FCRLA, FDCSP, FEN1, FER1L6, FERMT1, FERMT2, FEV, FEZ1, FEZ2, FFAR4, FGFBP1, FGFR2, FGFR4, FGFRL1, FGGY, FGL2, FHL1, FIBCD1, FIGN, FJX1, FKBP10, FKBP1B, FLNA, FLNC, FLVCR2, FMN2, FMO4, FMO5, FNBP1, FNIP2, FOLR1, FOLR2, FOSB, FOSL1, FOXA1, FOXA2, FOXD1, FOXD2, FOXF1, FOXF2, FOXM1, FOXN3, FOXP2, FOXP4, FOXQ1, FPGS, FRMD1, FRMD3, FSCN1, FSTL3, FTSJ1, FUCA1, FUT1, FXYD1, FXYD3, FXYD5, FXYD6, GAB1, GABARAP, GABRE, GABRP, GAD1, GALK1, GALNT12, GALNT15, GALNT16, GALNT6, GAP43, GAPT, GAREM1, GARIN5A, GAS2, GAS7, GBP3, GCG, GCNT2, GCNT3, GCNT4, GDF15, GDPD2, GDPD3, GDPD5, GFRA1, GFRA2, GFRA3, GFUS, GGT6, GHR, GIMAP4, GIMAP5, GIMAP6, GIMAP7, GIMAP8, GINM1, GINS1, GINS2, GINS4, GIPC2, GJB3, GJB4, GJB5, GLA, GLDN, GLIPR2, GLOD5, GLP2R, GLTP, GLYATL1, GNA11, GNA13, GNAI1, GNAO1, GNE, GNG12, GNG2, GNG4, GNG7, GNG8, GNL3, GOLGA7B, GOLM1, GOLT1A, GPA33, GPD1L, GPER1, GPM6A, GPM6B, GPR143, GPR15, GPR157, GPR15LG, GPR183, GPR34, GPRIN2, GPT, GPT2, GPX2, GPX3, GRAMD1A, GRAMD1C, GRAMD2B, GRB7, GREM2, GRHL1, GRHL3, GRIA3, GRIA4, GRIK5, GRIN2D, GRINA, GSDMA, GSN, GSTA1, GSTM2, GSTM3, GSTM5, GSTP1, GTF2IRD1, GTF3A, GTPBP3, GTPBP4, GTSE1, GUCA2A, GUCA2B, GYPC, GZMA, GZMB, H1-2, H2AC25, HACD3, HAGHL, HAND1, HAND2, HAPLN1, HAPLN3, HAUS5, HBA2, HBB, HDAC9, HDGFL3, HELLS, HELZ2, HEPACAM2, HERC3, HES4, HES6, HGD, HGH1, HHLA2, HIF3A, HIGD1A, HILPDA, HJURP, HKDC1, HLF, HM13, HMCN2, HMGA1, HMGCS2, HMMR, HMOX1, HOXB8, HOXD10, HPGD, HPGDS, HPSE2, HRCT1, HS6ST2, HSD11B2, HSD17B11, HSD17B2, HSD3B2, HSF4, HSP90AB1, HSPA2, HSPB3, HSPB6, HSPB7, HSPB8, HSPD1, HSPH1, HTR1D, HTR4, HTRA3, HYAL2, IARS1, IER5L, IFI6, IFIT1, IFITM1, IFITM2, IFITM3, IFRD2, IFT56, IGF2, IGFBP6, IGFL2, IGFL4, IGLL5, IGSF10, IGSF3, IGSF9, IKZF1, IKZF3, IL10RA, IL11, IL16, IL18, IL1B, IL1R1, IL1R2, IL1RN, IL20RA, IL23A, IL6R, IL6ST, IMPA1, IMPDH1, INHBA, INHBB, INPP5D, INSL5, INTS13, IPO5, IQCN, IQGAP2, IQGAP3, IRAG1, IRAG2, IRAK1, IRAK2, IRF4, ISX, ITGA11, ITGA2, ITGA7, ITGA8, ITGAX, ITGBL1, ITIH5, ITLN1, ITM2A, ITM2C, ITPKA, ITPR1, ITPRID1, JADE3, JAG2, JAM2, JAM3, JAML, JAZF1, JCHAIN, JPH1, JPH2, KANK2, KAT2A, KAT2B, KCNAB1, KCNG1, KCNIP4, KCNMA1, KCNMB1, KCNN4, KCTD12, KCTD14, KCTD9, KIAA0513, KIAA1549, KIF12, KIF13B, KIF18B, KIF1A, KIF20A, KIF23, KIF26B, KIF2C, KIF4A, KIFC1, KIFC2, KIFC3, KIT, KITLG, KLF4, KLF9, KLHL17, KLHL35, KLK1, KLK10, KLK11, KLK12, KLK15, KLK6, KLK7, KLK8, KLRB1, KPNA2, KRABD3, KRCC1, KRT17, KRT20, KRT23, KRT24, KRT6B, KRT7, KRT80, KRTAP13-2, KTN1, L1CAM, L3MBTL1, LAGE3, LAMA1, LAPTM4B, LARGE2, LAS1L, LCN12, LCN2, LDB3, LDHD, LDLRAD3, LEF1, LEMD1, LEPR, LFNG, LGALS2, LGALS3, LGALS4, LGALS9B, LGALS9C, LGI1, LGI4, LGR4, LGR5, LGR6, LHFPL7, LIF, LIFR, LILRB5, LIMA1, LIME1, LIMK1, LIMS2, LIPC, LIPG, LIPH, LITAF, LMNB2, LMO2, LMO3, LMOD1, LMTK3, LONP1, LOXL2, LPAR1, LPP, LRFN4, LRP8, LRRC1, LRRC19, LRRC31, LRRC36, LRRC61, LRRC66, LRRC75A, LRRK2, LRRN2, LRRN4CL, LSM7, LSP1, LTB4R, LTBP4, LTK, LXN, LY6E, LY6G6C, LY6G6D, LY9, LY96, LYAR, LYNX1, LYVE1, LZTS3, MAB21L2, MACC1, MACIR, MACROD1, MAD2L1, MAD2L2, MADCAM1, MAF, MAGI3, MAL, MALL, MAMDC2, MAN1A1, MAOA, MAOB, MAP1B, MAP4K1, MAPK15, MAPT, MARCHF4, MARVELD3, MASP1, MATCAP1, MATN2, MB, MCM10, MCM2, MCM3, MCM4, MCM7, MCOLN2, MDFI, MEF2C, MEGF6, MEIS1, MEIS2, MELK, MELTF, MEP1A, MEP1B, MEST, MET, METTL1, METTL24, METTL26, METTL27, MEX3A, MEX3D, MFAP2, MFAP4, MFAP5, MFSD12, MGAM, MGAT4A, MGAT5, MGLL, MGP, MICAL2, MID1IP1, MIER1, MIER3, MIF, MIPOL1, MLXIPL, MME, MMP1, MMP10, MMP11, MMP12, MMP14, MMP28, MMP3, MMP7, MMP9, MMRN1, MNX1, MOB3B, MOBP, MOCS1, MOGAT2, MORC4, MORN5, MPC1, MPEG1, MPG, MPP7, MPZ, MRC1, MRGBP, MRGPRF, MROH6, MRPL17, MRPS12, MS4A1, MS4A12, MS4A2, MS4A4A, MS4A6A, MS4A7, MS4A8, MSI2, MSLN, MSRB3, MST1, MSX1, MSX2, MT1A, MT1E, MT1F, MT1G, MT1H, MT1M, MT1X, MT2A, MTBP, MTFR2, MTG2, MTHFD1L, MTHFD2, MTM1, MTUS1, MUC12, MUC2, MUC4, MUC5AC, MXD1, MXI1, MYBBP1A, MYBL2, MYC, MYEOV, MYH11, MYL9, MYLK, MYO1A, MYOC, MYOCD, MYOM1, MYOM3, MYORG, MYOT, MZB1, MZT1, MZT2A, NAA10, NAAA, NAALADL1, NANOS3, NAP1L2, NAT1, NAT10, NAT2, NAT9, NBEAL1, NBEAL2, NBPF1, NCAM1, NCAPD3, NCAPG2, NCAPH, NDN, NDRG2, NDRG4, NEBL, NECTIN3, NECTIN4, NEDD4L, NEGR1, NEK2, NEK5, NELFCD, NEO1, NEU4, NEURL1, NEURL1B, NEUROD1, NEXN, NFE2L3, NGFR, NHERF4, NIBAN1, NICOL1, NIPAL1, NKD1, NKD2, NKRF, NKX2-3, NLE1, NLGN1, NLGN4X, NLRP2, NMB, NME1, NMU, NOB1, NOC4L, NOD2, NOL6, NOLC1, NONO, NOP16, NOP2, NOP56, NOP58, NOS3, NOTCH3, NOTUM, NPEPL1, NPM3, NPR3, NPRL3, NPSR1, NPTX1, NPTX2, NPW, NPY, NPY1R, NQO2, NR0B2, NR1H4, NR2C2AP, NR3C1, NR3C2, NR5A2, NRG1, NRG4, NRXN1, NSDHL, NSG2, NSMF, NSUN5, NT5DC2, NTHL1, NTMT1, NTN1, NUDCD1, NUDT1, NUF2, NUP210, NUSAP1, NUTF2, NXPE1, NXPE2, NXPE4, NXPH3, NXPH4, NXT1, OCEL1, ODC1, OGN, OLFM1, OLFML1, OLFML2A, OLFML2B, OLFML3, OLR1, OMD, OPN3, ORC6, OSBPL1A, OSBPL3, OSM, OSR1, OTOP2, OTOP3, OTX1, OVGP1, P2RX1, P2RY1, P2RY10, P2RY14, P3H1, P3H2, P4HA3, PABPC1, PABPC1L, PACC1, PADI2, PAFAH1B3, PAFAH2, PAG1, PAICS, PAK3, PALD1, PALLD, PALM, PAMR1, PANK3, PAPSS2, PAQR4, PAQR5, PAQR8, PARM1, PAX9, PBLD, PBX1, PBX4, PCDH7, PCED1A, PCID2, PCK1, PCNA, PCOLCE2, PCP4L1, PCSK1N, PCSK2, PCSK5, PCSK9, PDCD2L, PDCD4, PDCD5, PDE2A, PDE3A, PDE4D, PDE5A, PDE6A, PDE9A, PDF, PDGFD, PDGFRA, PDK4, PDLIM3, PDPN, PDRG1, PDX1, PDZD4, PDZRN3, PDZRN4, PELI2, PENK, PER1, PER3, PERP, PEX11A, PEX26, PFDN2, PGAM5, PGCKA1, PGF, PGGHG, PGM1, PGM5, PHF19, PHGDH, PHGR1, PHLDA1, PHLDA2, PHLPP2, PHYH, PI16, PID1, PIERCE1, PIEZO1, PIF1, PIGR, PIGZ, PIK3CG, PILRB, PINK1, PIRT, PITPNM3, PITX1, PIWIL1, PJA2, PKIB, PKMYT1, PKNOX2, PKP1, PLA2G10, PLA2G2A, PLA2G5, PLAAT2, PLAC8, PLAC9, PLAU, PLCD1, PLCD3, PLCE1, PLCG2, PLCL2, PLEKHB1, PLEKHG4, PLEKHN1, PLEKHO1, PLEKHS1, PLIN4, PLK1, PLN, PLOD2, PLOD3, PLP1, PLPP1, PLPP2, PLPP3, PLPP4, PLS1, PLSCR4, PLXNA1, PLXNA3, PMAIP1, PMEPA1, PMFBP1, PNCK, PNO1, PNOC, PODNL1, PODXL2, POLD1, POLD2, POLR1B, POLR1C, POLR1G, POLR3G, POLR3K, POP1, POPDC1, POPDC2, POU2AF1, POU5F1B, PPA1, PPARGC1A, PPARGC1B, PPAT, PPBP, PPIL1, PPM1H, PPP1R12B, PPP1R13L, PPP1R14A, PPP1R14D, PPP1R16B, PPP1R1A, PPP1R35, PPP1R36, PPP1R3C, PPP2R3A, PPP2R3B, PPRC1, PRC1, PRDX4, PRDX6, PRELID3A, PRELP, PRIMA1, PRKACB, PRKAR2B, PRKCB, PRKCG, PRKG2, PRMT1, PRMT3, PROM2, PROSER1, PROX1, PRPH, PRPS1, PRR11, PRR7, PRRG3, PRRX1, PRSS22, PRSS33, PRUNE2, PSAT1, PSD, PSMA7, PSMG4, PSPH, PSRC1, PTGDR, PTGDR2, PTGDS, PTGER4, PTGIS, PTGS1, PTK7, PTN, PTP4A1, PTP4A3, PTPN21, PTPRC, PTPRH, PTPRR, PTTG1, PUM3, PUS1, PUS7, PVR, PXMP2, PYCR1, PYCR3, PYGM, PYY, QSOX2, QTGAL, RAB15, RAB27A, RAB27B, RAB36, RAB3C, RACGAP1, RAD51AP1, RAD54L, RAE1, RAI2, RAN, RANBP1, RANGAP1, RAP1A, RARRES1, RASD2, RASL12, RAVER2, RBBP8NL, RBCK1, RBFOX3, RBM24, RBM47, RBPMS2, RCAN1, RCAN2, RCC1, RCN1, RCSD1, RDH5, RECQL4, REEP1, REEP2, REEP6, REG1A, REG1B, REG3A, RELL1, REP15, RERG, RERGL, RETNLB, RETREG1, RETSAT, REX1BD, RFC3, RFC4, RFWD3, RGL1, RGMA, RGS13, RGS16, RGS2, RGS5, RGS9, RHBDF1, RHBDF2, RHBDL1, RHBDL2, RHEX, RHOF, RHOU, RHPN1, RILP, RIMKLA, RIMKLB, RIN1, RIOK3, RIPK2, RIPOR2, RMDN2, RNASEH2A, RNASEL, RND2, RNF112, RNF125, RNF150, RNF152, RNF183, RNF186, RNF32, RNF43, ROR1, RPL22L1, RPL8, RPS15, RPS2, RPS21, RPS5, RPS6KA5, RPS6KA6, RPUSD1, RRM2, RRP1, RRP12, RRP9, RRS1, RSAD2, RSPO2, RSPO3, RTKN, RTN1, RTN4R, RUBCNL, RUNDC3B, RUNX1, RUVBL1, RUVBL2, RXRG, S100A11, S100A2, S100A9, S100B, S100P, SACK1H, SALL4, SAMD10, SAMD13, SAMD9, SAPCD2, SATB2, SAXO5, SCAMP5, SCARA3, SCARA5, SCARB1, SCD, SCG2, SCG3, SCGB2A1, SCGN, SCIN, SCML1, SCN4B, SCN7A, SCN9A, SCNN1B, SCNN1G, SCP2, SCUBE2, SDCBP2, SDHD, SECISBP2L, SECTM1, SELENBP1, SELENOP, SEMA3F, SEMA3G, SEMA6A, SEMA6D, SERPINA5, SERPINB5, SERPINE1, SERPINE2, SERPINF2, SERPINH1, SERTAD4, SETBP1, SEZ6L2, SF3B3, SFRP1, SFRP2, SFRP4, SFRP5, SFTA2, SFXN3, SGCA, SGCE, SGK1, SGK2, SH2D6, SH2D7, SH3BGR, SH3BGRL, SH3BGRL2, SH3BP4, SH3GL2, SH3TC2, SHB, SHCBP1, SHE, SHH, SHISA2, SHISA3, SHISAL1, SHMT2, SHROOM4, SI, SIAE, SIGLEC1, SIGLEC8, SIGMAR1, SIM2, SIPA1L2, SKA3, SLAMF7, SLC11A1, SLC11A2, SLC12A2, SLC12A8, SLC13A2, SLC13A3, SLC15A1, SLC16A9, SLC17A4, SLC17A9, SLC1A1, SLC1A5, SLC20A1, SLC22A17, SLC22A23, SLC22A3, SLC22A5, SLC23A1, SLC25A15, SLC25A20, SLC25A22, SLC25A23, SLC25A29, SLC25A34, SLC26A2, SLC26A3, SLC27A5, SLC27A6, SLC28A2, SLC29A1, SLC2A1, SLC2A13, SLC2A4, SLC30A10, SLC35A3, SLC35D1, SLC35D3, SLC35E4, SLC35G1, SLC36A1, SLC38A4, SLC38A5, SLC39A10, SLC39A5, SLC3A1, SLC3A2, SLC41A2, SLC43A1, SLC44A4, SLC46A3, SLC47A1, SLC4A10, SLC4A11, SLC4A4, SLC51A, SLC51B, SLC52A2, SLC5A6, SLC60A1, SLC6A14, SLC6A19, SLC6A20, SLC6A6, SLC6A8, SLC6A9, SLC7A1, SLC7A11, SLC7A5, SLC9A1, SLC9A2, SLC9A3, SLC9A9, SLCO1B3, SLCO2A1, SLCO4A1, SLIT2, SLIT3, SLMAP, SMCHD1, SMIM10, SMIM14, SMKR1, SMOX, SMPD1, SMPD3, SMPDL3A, SMYD5, SNAI1, SNAP25, SNCA, SNCG, SND1, SNRPB, SNRPF, SNRPN, SNTB1, SNX24, SOCS6, SORBS1, SORBS2, SORD, SOS2, SOSTDC1, SOX12, SOX14, SOX4, SOX9, SP140, SP5, SP6, SPARC, SPARCL1, SPART, SPATA33, SPC24, SPC25, SPDEF, SPECC1, SPEG, SPHK1, SPIB, SPINDOC, SPINK2, SPINK5, SPMIP4, SPNS2, SPON1, SPON2, SPP1, SPPL2A, SPRY4, SPTBN2, SPTLC3, SQLE, SQOR, SRI, SRM, SRMS, SRPX, SRPX2, SSBP2, SSC5D, SSPN, SST, SSTR2, SSTR5, ST6GALNAC1, ST6GALNAC6, ST8SIA1, ST8SIA6, STAB1, STC1, STC2, STMN2, STOM, STON1, STOX2, STPG4, STRA6, STRIP2, STUM, STX19, STX1A, STXBP1, STYK1, SUCLG2, SUGCT, SULF1, SULT1A1, SULT1A2, SULT1B1, SULT1C2, SULT2B1, SUV39H1, SVEP1, SVIL, SYNE3, SYNGR1, SYNM, SYNPO, SYNPO2, SYP, SYT7, SYT8, SYTL2, TACR2, TACSTD2, TAGLN, TAGLN3, TARBP1, TAX1BP3, TBC1D16, TBC1D30, TBX10, TCEA3, TCEAL2, TCEAL3, TCEAL7, TCF21, TCF3, TCF7, TCL1A, TCN1, TCN2, TCOF1, TDO2, TDP2, TEAD4, TEDC2, TEF, TELO2, TENT5A, TENT5B, TENT5C, TESC, TESK2, TEX11, TFAP2A, TFAP4, TFCP2L1, TFR2, TG, TGDS, TGFBI, TGIF2, THBS2, THBS4, THEM6, THOP1, THRB, THY1, TIMP1, TINAG, TIPE3, TKT, TLCD1, TLCD2, TLCD3A, TLCD4, TLR3, TM4SF1, TM6SF2, TMCC3, TMEM100, TMEM108, TMEM132A, TMEM132B, TMEM147, TMEM158, TMEM160, TMEM161A, TMEM171, TMEM179, TMEM220, TMEM236, TMEM253, TMEM255B, TMEM35A, TMEM37, TMEM41A, TMEM47, TMEM52, TMEM54, TMEM59L, TMEM61, TMEM63A, TMEM63C, TMEM72, TMEM74B, TMEM82, TMEM9, TMEM97, TMIGD1, TMOD1, TMPRSS13, TMPRSS2, TMPRSS3, TMT1A, TNFRSF10B, TNFRSF11A, TNFRSF11B, TNFRSF12A, TNFRSF13B, TNFRSF13C, TNFRSF17, TNFSF10, TNFSF12, TNFSF15, TNFSF9, TNNI3, TNNT1, TNNT2, TNS1, TNS4, TNXB, TOMM34, TONSL, TOP1MT, TOP2A, TOX, TP53INP2, TPH1, TPM1, TPM2, TPSAB1, TPSG1, TPX2, TRAF5, TRAIP, TRANK1, TRAP1, TREM1, TREM2, TRHDE, TRIB3, TRIM28, TRIM29, TRIM36, TRIM40, TRIP13, TRIP6, TRMT1, TRMT112, TROAP, TRPM2, TRPM6, TRPV3, TSC22D3, TSEN2, TSPAN1, TSPAN11, TSPAN18, TSPAN2, TSPAN5, TSPAN7, TSPAN8, TST, TTC22, TTI1, TTLL4, TTLL6, TTYH3, TUB, TUBAL3, TUBB3, TUBB4A, TUSC3, TWIST1, TXNIP, TXNRD3, TYRO3, UBD, UBE2C, UBE2S, UBE2T, UBXN11, UCHL1, UCKL1, UCN3, UGDH, UGP2, UGT1A1, UGT1A10, UGT2A3, UGT2B15, UGT2B17, ULBP2, ULBP3, UNC5CL, UNC93A, URAD, URB2, USP2, UTP14A, UTP4, VAMP2, VARS1, VAT1L, VEGFA, VEGFD, VILL, VIP, VIPR1, VPREB3, VPS35L, VPS4B, VSIG2, VSIG4, VSIR, VSNL1, VSTM2A, VWA2, VWA5A, WDR24, WDR27, WDR4, WDR43, WDR54, WDR62, WDR7, WDR72, WDR74, WDR77, WDR90, WFDC1, WFDC2, WNT11, WNT2, WNT5A, WSCD1, XDH, XKRX, XPNPEP2, XPNPEP3, XPO5, XPOT, XRCC2, YDJC, YTHDF1, ZBTB12, ZBTB16, ZBTB7B, ZBTB7C, ZC3H12C, ZC3HAV1L, ZDHHC9, ZEB1, ZEB2, ZER1, ZFYVE28, ZG16, ZIC2, ZIK1, ZMIZ2, ZMYND19, ZNF121, ZNF134, ZNF239, ZNF347, ZNF415, ZNF439, ZNF511, ZNF536, ZNF575, ZNF582, ZNF598, ZNF692, ZNF74, ZNF772, ZNF813, ZP3, ZSCAN18, ZSWIM4, ZZEF1
Column: Table_4.XLSX-Sheet1-Gene_name
Caption: (Vazyme, Nanjing, China). The sequences of the sense and antisense primers are listed in **Supplementary Table 4**  Click here for additional data file

Genes (16): ABLIM2, ACOXL, CELF2, COL6A3, EPB41L2, NRG4, NTMT1, OBSCN, RPS24, SERPINA1, SORBS2, SPOP, TBC1D1, TCF7, TMEM130, VCL
Column: Table_1.DOCX-0-Gene_name
Caption: five hub gene AS events: EPB41L2, CELF2, TMEM130, VCL, and SORBS2 (Figure 2C and **Supplementary Table 1**)  Click here for additional data file

Paper: PMC8531477
